Paper: PMC1270012
Gene lists read by software from the paper's tables and supplementary files (Rummagene). Names were converted to human gene symbols, whatever the organism studied; row order is not kept.

Column: pgen.0010056.st005.xls-Span1-Unnamed_8
Caption: inversion regions we detected computationally, 151 overlap RefSeq genes in the human genome assembly (**Table S5**)  Inversions Overlapping Genes(20 KB XLS)  Click here for additional data file
Genes (19): AGTPBP1 CDH12 CTRB1 DHX40 FLNA GSTM2 KRTAP13-3 MAGI3 MED13 OBP2A PDZD2 SCGB1D2 SGMS1 TAF1 TNFRSF14 UGT2B4 XAGE5 ZMYM2 ZNF33A
